Paper: PMC10075301
Gene lists read by software from the paper's tables and supplementary files (Rummagene). Names were converted to human gene symbols, whatever the organism studied; row order is not kept.

Column: CNR2-6-e1777-s002.xlsx-resTable12_11_2019-symbol
Caption: The list of differentially expressed genes and gene sets are provided in Supporting Information **S2**  Table S2: The list of all differentially expressed genes  Click here for additional data file
Genes (1461): AACS, AARSD1, AASS, ABCC3, ABCE1, ABHD1, ABI3BP, ACACB, ACOT1, ACOT9, ACOX2, ACP5, ACSM5, ACSS2, ACTB, ACTR3, ACY1, ADA2, ADAM22, ADAP1, ADAP2, ADCK1, ADCY6, ADCY7, ADGRE5, ADH1A, ADH1B, ADHFE1, ADISSP, ADM, ADORA2B, ADORA3, ADSS1, AIF1, AKIRIN2, AKR1B1, ALDH1A3, ALDH1L1, ALDH1L2, ALDH3B1, ALDH6A1, ALKBH7, ALOX5, ALOX5AP, AMOT, AMZ2, ANAPC11, ANAPC4, ANG, ANGPTL5, ANKDD1A, ANKMY1, ANKRD16, ANKRD42, ANKZF1, ANTXR1, ANXA1, ANXA2, ANXA4, ANXA5, AOAH, AOX1, AP1S2, APBB3, APH1B, APOB, APOBEC3B, APOBR, APOE, APOM, ARF4, ARHGAP22, ARHGAP33, ARHGAP9, ARHGDIG, ARHGEF16, ARID3B, ARIH2, ARL6IP4, ARNT2, ARPC1B, ARPC5, ARRB1, ARRB2, ARRDC4, ARSB, ASCC3, ASGR1, ASIP, ASMTL, ATF6, ATP5IF1, ATP5MC2, ATP5ME, ATP6V1E1, ATP8B4, ATRN, ATXN7L3B, AUNIP, AVPI1, AVPR2, B4GALT3, B4GALT6, BAALC, BASP1, BAZ1A, BCAT1, BCAT2, BCDIN3D, BCKDHA, BCL2L13, BCL3, BCS1L, BDH1, BEND6, BGN, BHMT2, BNIP3, BOK, BOLA1, BPNT2, BRD3OS, BRF2, BRWD1, BTBD1, BTK, C10orf90, C12orf57, C14orf180, C14orf93, C15orf61, C1GALT1C1, C1QA, C1QB, C1QC, C1S, C1orf162, C1orf35, C1orf50, C1orf52, C2, C22orf39, C3, C3AR1, C5AR1, C6, CA3, CA4, CABLES1, CAGE1, CALCOCO2, CALN1, CALU, CAMK1, CAMK1D, CANX, CAP1, CARD14, CBFB, CCDC12, CCDC134, CCDC174, CCDC50, CCDC80, CCL13, CCL18, CCN2, CCNB1IP1, CCND1, CCND2, CCNYL1, CCPG1, CCR1, CCR10, CCS, CCSER2, CD109, CD14, CD151, CD163, CD1C, CD1D, CD209, CD248, CD276, CD300A, CD300C, CD300E, CD300LG, CD33, CD37, CD4, CD40LG, CD44, CD48, CD52, CD53, CD68, CD74, CD84, CD86, CDC42, CDK2AP1, CDK5RAP3, CDKN1C, CDKN2B, CDKN2C, CDKN3, CDNF, CDR2, CDR2L, CENPV, CEP78, CEP95, CES1, CFAP91, CFB, CFP, CHKB, CHMP2A, CHMP4A, CHRDL2, CHRNA3, CHSY1, CIB2, CIDEA, CILP, CIP2A, CIRBP, CKB, CKS1B, CLEC10A, CLEC12A, CLEC4A, CLIC1, CLIC4, CLINT1, CLIP1, CLMN, CLPP, CLPTM1L, CLRN1, CLU, CLXN, CMA1, CMKLR1, CMTM3, CMTM6, CNPY3, CNTFR, COA1, COA5, COL12A1, COL14A1, COL24A1, COL3A1, COL5A2, COL6A1, COLEC12, COLGALT2, COPB1, COQ2, COQ3, COQ7, COQ8A, CORO1A, CORO1C, COX14, COX5B, COX6A1, COX7C, COX8A, CPA1, CPSF4, CPT1A, CPT1B, CPVL, CPXM2, CRACR2B, CRBN, CRELD1, CRIP1, CRLF3, CRLS1, CRY2, CRYZL1, CS, CSAD, CSF1R, CSNK2B, CSRP2, CST3, CTH, CTHRC1, CTSA, CTSB, CTSC, CTSD, CTSS, CTSZ, CTXN1, CWC15, CXCL16, CXXC4, CYB5A, CYBA, CYBB, CYC1, CYGB, CYP1A1, CYP1B1, CYP2S1, CYP46A1, CYTH4, CYTL1, D2HGDH, DAB2, DAPK2, DBX2, DCAF12, DCANP1, DCLK1, DCLRE1B, DCXR, DDHD2, DDX23, DDX42, DENND1A, DENND5A, DEPTOR, DGAT1, DGCR6, DGCR6L, DHRS12, DHRS3, DHRS9, DIAPH1, DIRAS1, DLST, DMAP1, DMTN, DNAH1, DNAJB11, DNAJC10, DNAJC27, DNASE2, DNHD1, DOCK2, DOCK6, DOK2, DPEP2, DPF2, DPP3, DPYSL3, DRG1, DRG2, DUSP28, DUSP3, DYNC1H1, DYNLL1, DYNLT3, ECH1, ECHDC2, ECHDC3, ECHS1, ECI1, ECM1, ECSIT, EDC3, EDF1, EDNRA, EEA1, EEPD1, EFHC2, EFNB1, EGFL6, EGFLAM, EHD4, EIF2B4, EIF2B5, EIF2D, EIF3G, EIF3H, EIF3K, EIF4EBP1, EIF4EBP2, EIF4EBP3, EIF4G2, ELF1, ELF4, ELMO1, ELOB, ELP2, EMD, EML1, EML3, EMP3, ENC1, ENGASE, ENO3, ENTPD1, EPB41L3, EPB41L4A, EPB41L4B, EPB42, EPDR1, EPGN, EPHB2, EPHX2, ERGIC2, ESR2, ESYT1, ETFB, EVI2A, EVI2B, EXOC3, EXOSC5, EYA1, F13A1, F2RL3, FAABTP, FADS1, FAHD2B, FAM13A, FAM153A, FAM156A, FAM156B, FAM171A2, FAM178B, FAM180B, FAM20A, FAM24B, FAM3C, FAM43B, FANCE, FAP, FASN, FAT1, FAT3, FBL, FBLN1, FBXO17, FBXO34, FCER1G, FCER2, FCGR1A, FCGR2A, FCGR2B, FCGRT, FCHO1, FCN1, FERMT3, FGD2, FGD3, FGF16, FGFRL1, FGGY, FGL1, FGL2, FGR, FILIP1L, FKBP10, FLAD1, FMO2, FOLR2, FOXM1, FPR3, FREM1, FRMD1, FRMD4B, FRMD7, FRS3, FSTL3, FTH1, FUCA1, FUCA2, FYB1, FYN, GABRE, GALNT12, GALT, GAMT, GAS1, GAS2L2, GATD3, GBA1, GCHFR, GCLM, GCNT1, GCSAM, GCSH, GHR, GINS3, GLB1, GLIPR1, GLIPR2, GLRX, GLYCTK, GMIP, GNA13, GNA15, GNAI1, GNB1, GNG2, GNG7, GNPTG, GNS, GOLGA3, GOLGA8A, GORASP2, GPAT3, GPC1, GPD1L, GPER1, GPHN, GPI, GPIHBP1, GPLD1, GPNMB, GPR132, GPR137B, GPR146, GPR183, GPR34, GPR65, GPR68, GPRIN3, GPS1, GPSM2, GPSM3, GPT, GPT2, GPX1, GREM1, GREM2, GRIN2C, GRK3, GRN, GSDMB, GSDME, GSTA4, GSTO2, GTF3C5, GTPBP3, GYG2, HADH, HAT1, HAUS4, HAVCR2, HAX1, HCAR1, HCK, HCLS1, HCST, HDAC1, HDDC2, HDDC3, HEG1, HEXB, HIGD1B, HIGD2A, HINT2, HINT3, HIRIP3, HLA-DMB, HLA-DPA1, HLA-DPB1, HLA-DRA, HLA-DRB3, HLA-DRB4, HM13, HMCES, HMGXB4, HMOX1, HMOX2, HNRNPA2B1, HNRNPUL1, HOOK2, HOXA2, HOXB7, HOXB8, HP, HPGDS, HPSE, HROB, HSCB, HSD11B1, HSD17B10, HSD17B7, HSD17B8, HSP90AA1, HSPA6, HSPA8, HSPB2, HSPB8, HTRA1, HTRA2, HYDIN, HYI, ICA1, ID2, IDH3B, IDH3G, IER5L, IFI30, IFTAP, IGSF6, IL12RB1, IL17D, IMMP2L, IMPACT, INPP5J, INSL3, INSL5, INSYN1, IPO5, IQGAP1, IRAK1, IRF8, IRX4, ISCA2, ISCU, ISM1, ITGA10, ITGAL, ITGAM, ITGAV, ITGAX, ITGB2, ITGB5, IZUMO4, JAZF1, JPH2, JPT1, JUND, KANK3, KARS1, KAT2A, KCND2, KCNJ2, KCNJ5, KCNK13, KCNK2, KCTD8, KERA, KGD4, KIF22, KIFBP, KLF10, KLF15, KLHDC2, KLHDC9, KLHL21, KLK7, KPNA1, KPNA2, KRT23, KRT73, KRTCAP2, L2HGDH, LACTB, LAMP1, LAPTM5, LAS1L, LAT2, LCLAT1, LCP1, LDHD, LDLR, LEFTY2, LETMD1, LGALS12, LGI2, LGI4, LGMN, LGR6, LHCGR, LHFPL2, LILRA2, LILRA5, LILRB2, LILRB4, LILRB5, LIN7B, LIX1L, LMAN2L, LMO3, LMTK1, LOC730098, LOX, LPAR5, LPIN1, LPL, LPXN, LRIG1, LRPPRC, LRRC2, LRRC25, LRRC47, LRRC4C, LRRK1, LSS, LY86, LY96, LYN, LYRM1, LYRM4, LYRM9, MACF1, MACROD1, MACROH2A2, MAF1, MALSU1, MAMDC2, MAMDC4, MAN1A1, MAN2A1, MAN2B1, MAOA, MAP1B, MAP2K1, MAP3K2, MAPK1, MARCHF9, MARCO, MASP1, MAZ, MBP, MCM7, MCU, MCUB, MEA1, MED29, MEDAG, MELK, MERTK, MESP1, METTL17, METTL25B, METTL26, MEX3A, MFHAS1, MFSD1, MGAT4A, MGAT4B, MGST3, MID1, MILR1, MINAR1, MKNK2, MLXIPL, MMP27, MMP3, MMUT, MN1, MNDA, MOCS1, MOXD1, MPC1, MPL, MPP1, MPST, MRC2, MRM3, MRPL11, MRPL22, MRPL37, MRPL40, MRPL41, MRPL45, MRPL46, MRPL53, MRPS22, MRPS24, MRPS25, MRPS26, MRPS31, MRPS5, MRPS7, MRPS9, MS4A14, MS4A4A, MS4A6A, MS4A7, MSANTD3, MSC, MSN, MSR1, MST1, MTARC1, MTARC2, MTDH, MTFR1L, MTHFD1L, MTHFS, MUTYH, MVP, MXRA5, MYADM, MYD88, MYG1, MYL5, MYO16, MYO1F, MYO5A, MYO9B, MYOC, MYOF, MYOM1, NAA40, NAALAD2, NACA2, NAGA, NANOS3, NARF, NAV1, NCAN, NCAPH2, NCEH1, NCF1, NCF4, NCKAP1L, NCOA3, NCOA7, NDN, NDUFA1, NDUFA12, NDUFA2, NDUFA7, NDUFA8, NDUFA9, NDUFAF2, NDUFB11, NDUFB5, NDUFB6, NDUFB7, NDUFB8, NDUFS3, NDUFS4, NDUFS5, NDUFS7, NEK6, NEURL1B, NFATC1, NFE2L2, NFYC, NGDN, NHS, NICOL1, NIN, NIPSNAP3B, NIT2, NLRC4, NLRP3, NME3, NMRK1, NPC2, NPHP3, NPL, NPRL2, NQO1, NR1H3, NRAS, NRCAM, NRROS, NSMCE2, NSUN5, NT5C, NTN1, NTRK3, NUDC, NUDT2, NUDT6, NUDT7, NUP188, NUPR1, NXNL1, OGN, OLFML2B, OLR1, OMD, OPLAH, OR11H1, OR1E2, OR51A7, ORMDL3, OSBPL11, OSCAR, OSTM1, OTULINL, OVOL2, OXA1L, P2RX6, P2RY13, P2RY14, P4HA2, PABPC5, PACC1, PACSIN3, PAG1, PAK1, PALLD, PAM, PAM16, PANX1, PARL, PARP11, PARP8, PARVG, PC, PCBD1, PCBP3, PCDH18, PCDH7, PCDHB13, PCK2, PCNX2, PCOLCE, PCSK5, PCYT2, PDCD2L, PDE1B, PDE3B, PDE9A, PDHA1, PDHB, PDK2, PDP1, PDXK, PEA15, PECR, PEMT, PEX16, PEX19, PEX7, PFKFB1, PFN1, PGAM2, PHB2, PHKA2, PHKG1, PHLDA2, PHLDA3, PHYH, PI4K2A, PICALM, PIEZO1, PIGB, PIGW, PIK3CG, PILRA, PILRB, PIN1, PITPNM1, PJA1, PKDCC, PKIG, PKM, PLA2G15, PLA2G2A, PLA2G4A, PLAAT3, PLAC9, PLAUR, PLB1, PLBD2, PLCB2, PLCD4, PLD3, PLD6, PLEK, PLEKHA1, PLEKHG4, PLEKHH3, PLEKHO2, PLIN3, PLPP1, PLPPR1, PLTP, PLXDC2, PLXNA1, PLXNC1, PMM1, PMPCA, PMPCB, PNISR, PNO1, POC1B, PODN, POLD2, POLM, POLR1D, POLR2H, POLR2I, POPDC3, POTEF, PPARG, PPARGC1A, PPIE, PPP1R14A, PPP1R14B, PPP1R16A, PPP1R1A, PPP1R3E, PPP1R9B, PPP2R1B, PPP2R5A, PPT1, PQBP1, PRAM1, PRCP, PRDX6, PRKCB, PRMT7, PRODH, PRPF31, PSAP, PSMB7, PSMD14, PSMD4, PSME3, PSME4, PSMG4, PSTPIP1, PTAFR, PTBP3, PTEN, PTGER2, PTGFR, PTGFRN, PTGIR, PTGS1, PTH1R, PTH2R, PTPMT1, PTPN6, PTPRC, PTPRE, PTPRF, PTPRO, PTTG1IP, PXDC1, PXMP2, PYCARD, PYGM, QTRT1, R3HCC1, RAB31, RAB32, RAB5IF, RAB8B, RAB9A, RABGGTB, RAC2, RAC3, RAD23A, RAP1GAP, RAP2B, RARA, RARRES1, RARRES2, RASL10B, RASSF2, RBM20, RBM33, RBMX, RECK, RENBP, RERG, REX1BD, REXO2, RFFL, RFTN1, RFX5, RGL1, RGS10, RGS18, RGS19, RGS22, RGS3, RGS7, RHOBTB1, RHOT1, RHOXF1, RIDA, RIMS4, RIN3, RING1, RIT1, RMND5B, RNASE2, RNASE6, RNASEL, RNF149, RNF150, RNF181, RNF31, RNF39, ROCK1, RORB, RP9, RPAIN, RPH3A, RPL13, RPL26, RPL34, RPP14, RPP21, RPP25L, RPS15, RPS19BP1, RPS6KA1, RPS6KA3, RPS7, RPUSD3, RRAS, RRAS2, RRBP1, RRP12, RSL1D1, RTCB, RTL9, RUBCNL, S100A10, S100A11, S100A3, S100A4, S100A6, SAA2, SAMD15, SAMD4A, SAMHD1, SAMM50, SAMSN1, SASH3, SAT1, SAT2, SCARA3, SCGB2A1, SCMH1, SCN9A, SCNN1D, SCRN2, SCYL2, SDHAF1, SDHB, SEC24D, SEL1L, SEL1L2, SELENOK, SELP, SENP2, SEPTIN4, SERPINB6, SERPINE1, SERPINE2, SERPINF2, SERPINH1, SERTM1, SESN1, SETMAR, SF3A3, SFRP2, SFRP4, SFT2D2, SFXN4, SGF29, SGMS1, SH2B3, SH3BGRL3, SH3BP1, SH3TC1, SHC3, SHISA8, SHMT1, SHTN1, SIGLEC11, SIGLEC14, SIK2, SIVA1, SIX5, SLA, SLAMF8, SLC16A3, SLC16A9, SLC18A2, SLC19A2, SLC19A3, SLC20A1, SLC22A12, SLC22A16, SLC22A5, SLC25A1, SLC25A20, SLC25A23, SLC25A3, SLC25A38, SLC25A42, SLC25A43, SLC25A6, SLC27A5, SLC29A2, SLC29A3, SLC2A11, SLC2A4RG, SLC30A1, SLC30A7, SLC31A2, SLC35B4, SLC35G1, SLC36A1, SLC37A1, SLC37A3, SLC38A6, SLC39A10, SLC43A3, SLC4A4, SLC7A1, SLC7A10, SLC7A4, SLC7A7, SLC9A9, SLC9B2, SLCO2B1, SLIT2, SMIM1, SMIM19, SMIM20, SMIM3, SMIM43, SMIM7, SNCA, SNPH, SNRPA, SNRPB, SNRPD2, SNTA1, SNTB2, SNU13, SNX14, SNX22, SOX11, SPAG7, SPANXC, SPARC, SPATA31C1, SPI1, SPRING1, SPRY2, SPSB3, SPTA1, SPTAN1, SPX, SREBF1, SRP68, SRPX2, SRXN1, SSC5D, SSH1, SSNA1, SSR1, SSU72, ST13, ST3GAL4, ST3GAL6, ST6GALNAC2, ST6GALNAC6, STAB1, STAT3, STAU1, STBD1, STK10, STK17B, STK25, STK38, STMN1, STMN2, STOML2, STOX1, STRN, STUB1, SUCLG1, SUGP1, SULT1A2, SULT1A4, SUSD1, SYK, SYNC, SYNCRIP, SYPL2, TACC3, TAGLN2, TARS3, TBC1D8B, TBCA, TBX15, TBXAS1, TCEA2, TCEA3, TENM4, TF, TFDP1, TFE3, TGFBI, TGFBR2, THAP7, THBS1, THOC5, THY1, TIMM17B, TIMP1, TIMP2, TIPE2, TJP2, TLN2, TLR4, TLR7, TLR8, TM2D2, TM6SF1, TM7SF2, TM9SF2, TMA7, TMCO6, TMED9, TMEM101, TMEM120A, TMEM132C, TMEM139, TMEM141, TMEM143, TMEM14C, TMEM178A, TMEM182, TMEM244, TMEM256, TMEM42, TMEM43, TMEM74B, TMSB10, TNC, TNFAIP6, TNFRSF11B, TNFRSF12A, TNIP1, TNMD, TOMM22, TOMM40L, TP53I3, TPP1, TPX2, TRAM2, TRAP1, TRAPPC2L, TRAPPC4, TRAPPC6A, TRARG1, TREM1, TRERF1, TRIM47, TRIM6, TRIM66, TRIP12, TRPT1, TSLIG3A, TSPAN3, TST, TTC38, TTC7A, TTYH3, TUBA1A, TUBA1C, TUBB2A, TUBB2B, TUBB3, TUBG2, TULP4, TWIST1, TYROBP, TYSND1, U2AF1L4, UBASH3B, UBE2A, UBE2C, UBE2D4, UBE2M, UBE2T, UBQLN3, UBXN1, UCHL1, UGGT1, UIMC1, UNC13C, UNC50, UNCX, UQCC3, UQCR10, UQCR11, UQCRH, USE1, UTP4, VARS2, VAV1, VCAN, VEGFA, VGLL3, VIPR1, VIPR2, VIRMA, VNN1, VPS51, VPS72, VSIG4, VSTM4, VWA5A, WAS, WASHC3, WDFY4, WDPCP, WDR74, WDR83, WIPF1, WNT2B, XG, XPR1, XRCC6, YBEY, YJU2B, YPEL3, YTHDF2, YWHAH, YWHAQ, ZCCHC12, ZCWPW1, ZDHHC4, ZFAND1, ZFAND2A, ZFHX3, ZFYVE21, ZMIZ1, ZMPSTE24, ZNF154, ZNF25, ZNF280D, ZNF35, ZNF365, ZNF395, ZNF468, ZNF469, ZNF473, ZNF517, ZNF524, ZNF541, ZNF692, ZNF706, ZNF772, ZNF784, ZNF839, ZNHIT3, ZSCAN26, ZXDC

Column: CNR2-6-e1777.nxml--Gene_symbol
Caption: Tables 7 and 8 for alcohol, Tables 9 and 10 for HT, and Tables **11**  Top 20 genes associated with parity, sorted by fold changeTFSCGB2A1HSPB8CILPCRIP1PPP2R1BCES1P1MYOCFAM180BSAA2RARRES1GREM1CYP1B1TUBB2BALDH1A3CYTL1CD74PILRBSEPTIN4GPIHBP1
Genes (19): ALDH1A3, CD74, CILP, CRIP1, CYP1B1, CYTL1, FAM180B, GPIHBP1, GREM1, HSPB8, MYOC, PILRB, PPP2R1B, RARRES1, SAA2, SCGB2A1, SEPTIN4, TF, TUBB2B

Column: CNR2-6-e1777-s001.docx-0-Unnamed_0
Caption: 3. NMF identified three factors that correlate with well‐known cell type markers (Supporting Information **S1**)  Table S1: Results of cellular deconvolution  Click here for additional data file
Genes (6): CDH1, EPCAM, HIF1A, HOXC8, IL10, LEP
